Paper: PMC11141334
Gene lists read by software from the paper's tables and supplementary files (Rummagene). Names were converted to human gene symbols, whatever the organism studied; row order is not kept.

Column: CAM4-13-e7309-s001.docx-7-2000-2023_QIAGEN_All_rights_reserved
Genes (51): AGBL2 ANKS1B BACH2 CCDC122 CDH10 CDH13 CRIPTO DLC1 DLX6 DNAH5 EN2 EPCAM EPHA3 EPHB2 FRMD1 GABRB3 GADD45GIP1 GIPC2 GNPDA2 GPHN HOXB5 ID1 IFT81 KATNAL1 MMP10 MPDZ MSI1 NECTIN3 NOVA1 PLEKHH2 POTEM PPARGC1A PTCHD1 PTPRK RPUSD2 SELENOM SEMA3D SLC18A1 SLC26A4 SLC2A13 STXBP4 SULT1E1 TMEM45A TNC UNC5C ZDBF2 ZMAT4 ZNF154 ZNF358 ZNF568 ZNF772

Column: CAM4-13-e7309-s001.docx-7-2000-2023_QIAGEN_All_rights_reserved_1
Genes (49): AGBL2 ANKS1B BACH2 CCDC122 CDH10 CDH13 CRIPTO DLC1 DLX6 DNAH5 EN2 EPCAM EPHA3 EPHB2 FRMD1 GABRB3 GADD45GIP1 GIPC2 GNPDA2 GPHN HOXB5 IFT81 KATNAL1 MMP10 MPDZ MSI1 NECTIN3 NOVA1 PLEKHH2 PPARGC1A PTCHD1 PTPRK RPUSD2 SELENOM SEMA3D SLC18A1 SLC26A4 SLC2A13 STXBP4 SULT1E1 TMEM45A TNC UNC5C ZDBF2 ZMAT4 ZNF154 ZNF358 ZNF568 ZNF772

Column: CAM4-13-e7309-s001.docx-8-2000-2023_QIAGEN_All_rights_reserved
Genes (51): AP3S2 ASXL1 ATG16L2 BBS7 BORA CAMK2D CDC42EP2 CDK5RAP1 COX15 CREB1 CWC22 DNASE1L3 DYNC1H1 GAB3 GPR108 HCFC2 HLTF HPGD ID1 INPP5K KCTD10 LONP2 MOSPD2 MPV17L2 MTMR11 OVCA2 PDRG1 PDZD11 PLA2G4C POLDIP3 PTGS2 RACGAP1 RELA RGL2 RMC1 RRP8 SAYSD1 SERGEF SERPINE2 SFSWAP TCAIM THEM4 TRAPPC6B U2AF2 WIPI2 ZDHHC21 ZDHHC3 ZMIZ2 ZNF518A ZNF672 ZNF683

Column: CAM4-13-e7309-s001.docx-8-2000-2023_QIAGEN_All_rights_reserved_1
Genes (50): AP3S2 ASXL1 ATG16L2 BBS7 BORA CAMK2D CDC42EP2 CDK5RAP1 COX15 CREB1 CWC22 DNASE1L3 DYNC1H1 GAB3 GPR108 HCFC2 HLTF HPGD INPP5K KCTD10 LONP2 MOSPD2 MPV17L2 MTMR11 OVCA2 PDRG1 PDZD11 PLA2G4C POLDIP3 PTGS2 RACGAP1 RELA RGL2 RMC1 RRP8 SAYSD1 SERGEF SERPINE2 SFSWAP TCAIM THEM4 TRAPPC6B U2AF2 WIPI2 ZDHHC21 ZDHHC3 ZMIZ2 ZNF518A ZNF672 ZNF683

Column: CAM4-13-e7309-s001.docx-9-SALIVA_OSCC_vs_HC; CAM4-13-e7309-s001.docx-9-SALIVA_OSCC_vs_HC_1
Genes (19): AGBL2 BEST3 CRIPTO DLC1 DZIP1 EPHA3 FRMD1 IGFBP2 MMP10 NOVA1 PTGR2 PTPRK SLC26A4 STXBP4 SULT1E1 TNC TP63 UNC5C ZMAT4

Column: CAM4-13-e7309-s001.docx-10-SERUM_OSCC_vs_HC; CAM4-13-e7309-s001.docx-10-Unnamed_1
Genes (32): ARG1 ATP6V1H AVPR1A BAX BPHL CAMK2D CFL2 CREB1 CSF2RA CWC22 CXCL1 DNASE1L3 DYNC1H1 FAM199X FBXW11 HCFC2 INPP5K ITGB4 LILRA5 MPO PIK3IP1 PLBD2 PTGS2 RACGAP1 RELA SERPINE2 SFSWAP SIRPG STING1 TCAIM TSPAN4 ZDHHC4
